Paper: PMC6971196
Gene lists read by software from the paper's tables and supplementary files (Rummagene). Names were converted to human gene symbols, whatever the organism studied; row order is not kept.

Column: fonc-09-01439.nxml--Gene
Caption: ERBB3 (11.1 vs. 2.4%) genes and less BAP1, KRAS, and SMAD4 (Supplemental Figures 1A,B; **Table 2**)  Comparison of genes with different mutation frequency in both groupsEP300ERBB4FLT4FOXA1KIAA1217MALT1MEN1MST1RNCOA3TCF3TSC2ZFHX3PIK3CABAP1TERTTP53SMAD4ATMKMT2DAPCATRBRD4GATA1IGF1RKDM5APTCH1XPO1DOT1LCDH1EPHA5IDH2MAP2K1MAP3K1POLESETD2ARID2ARID1AIDH1
Genes (39): FGFR2, ASXL1, CREBBP, GRIN2A, STAG2, SOX17, NRAS, TGFBR2, CTNNB1, GATA2, MDM2, SOX9, PDCD1, FAT1, AXIN2, CARD11, CDKN1A, KMT2C, KMT2A, FGFR4, PBRM1, ERBB3, PLK2, H3-4, SMARCA4, AR, EIF4A2, ARID1B, TACC2, KRAS, RABGAP1L, GNA11, ASXL2, PHOX2B, JAK1, DICER1, RASAL2, NOL4, LAMC1

Column: fonc-09-01439.nxml--Gene_1
Genes (38): TCF3, KDM5A, APC, NCOA3, MAP3K1, SMAD4, TERT, ARID1A, BAP1, KMT2D, MST1R, MEN1, IDH2, MAP2K1, KIAA1217, GATA1, IDH1, FOXA1, SETD2, TSC2, BRD4, FLT4, ARID2, PTCH1, MALT1, ZFHX3, POLE, EPHA5, TP53, DOT1L, EP300, IGF1R, CDH1, XPO1, ATR, ERBB4, PIK3CA, ATM
